Gene lists read by software from the paper's tables and supplementary files (Rummagene). Names were converted to human gene symbols, whatever the organism studied; row order is not kept.

Genes (26): APOC2 APOC3 APOC4 APOD APOE APOM C1R C1S C4BPA C4BPB CLU CPN1 F13A1 F2 F5 FCN2 FCN3 HBA1 HBB KLKB1 LTF MASP1 MASP2 PROS1 TF VTN
Column: mmc4.xlsx-Sheet_1-PG_GeneId; mmc5.xlsx-Sheet_1-Gene
Caption: Table S3. The identification results of the PRM analysis, related to Figure 3

Genes (51): ANGPTL3 APOA2 APOC2 APOC3 APOC4 APOD APOE APOM C1R C1RL C1S C4BPB CAVIN2 CETP CLU CPN1 CTSG F12 F13A1 F2 F5 FCGR3A FCMR FCN3 FLNA FTL GPLD1 HBA1 HBB HBD HPX LIMS1 LTF MASP1 MASP2 MMP9 MYH9 MYL6 PGLYRP2 PROS1 PXDN PZP RBP4 RELN SERPIND1 SMCO1 TF TIMP1 TRIM3 VCL VTN
Column: mmc3.xlsx-TM_vs_Ctr-GENE_NAME
Caption: vs. Ctr, and 10 differential proteins were identified in TM vs. TI (Figure 2A, **Table S2**)  Table S2. Differential proteins in TMT-based quantitative proteomics, related to Figure 2

Genes (37): ANG APOA2 APOC3 APOD C1R C1S C4BPA C4BPB CETP CLU CPN1 CTSG F12 F13A1 FCGR3A FCMR FCN2 FTL GPLD1 GRN GSN HPX IGFALS ITGB3 KLKB1 LTF MASP1 MASP2 MMP9 PGLYRP2 PRG4 PROS1 PZP SERPIND1 TF TIMP1 VTN
Column: mmc3.xlsx-TI_vs_Ctr-GENE_NAME
Caption: vs. Ctr, and 10 differential proteins were identified in TM vs. TI (Figure 2A, **Table S2**)  Table S2. Differential proteins in TMT-based quantitative proteomics, related to Figure 2

Genes (8): APOC4 APOE BRMS1 FTL LAMB1 LTF PPBP TRIM3
Column: mmc3.xlsx-TM_vs_TI-GENE_NAME
Caption: vs. Ctr, and 10 differential proteins were identified in TM vs. TI (Figure 2A, **Table S2**)  Table S2. Differential proteins in TMT-based quantitative proteomics, related to Figure 2

Paper: PMC9941134
